Gene lists read by software from the paper's tables and supplementary files (Rummagene). Names were converted to human gene symbols, whatever the organism studied; row order is not kept.

Genes (764): XYLT2, CLDN10, MTG1, APOL6, ALG13, FCGR2A, CPTP, DNASE2B, ZC3H12A, TBC1D24, NOLC1, CAPN2, LIAS, LIG1, SLC2A11, GLG1, SYMPK, PAM16, RPA3, RPUSD1, BTN2A2, PLXNC1, ACSL6, SEC62, PABIR2, STRN4, TOMM40L, ECHDC2, HIF1A, ZNF239, CDH23, LRRC53, IGSF8, CFAP97, TBCC, IL12RB2, TARBP1, KCTD2, GGA1, DGAT1, CALHM6, TNFAIP2, LRRC43, BZW1, SRGAP2, RDH16, SNX16, CDYL, RMC1, ASS1, CDT1, RPL4, BRD7, ADAMTS5, GPC5, TMEM269, CCDC106, SLC12A2, NOL8, ATG5, GTPBP3, ZNF260, FGA, SEMA4D, ADAMTS15, HMCN1, ANKRD10, FAM131A, MGAT2, MCMDC2, MCCC1, KCNN2, EIF2AK3, MUC17, TADA1, DENND3, SLC39A10, PRF1, C5orf34, LARP4, TMEM259, CD63, PTGIS, NUP153, MR1, EPO, NICOL1, ST8SIA2, PRDX6, IFT70A, FOXO4, MGP, MICAL3, DNAJC5, TMEM243, DNAJC21, SLC75A1, TM4SF1, FTHL17, RAC1, JAG2, PIGK, FAM216A, LGALS1, TMED2, SEL1L3, PLA1A, NAGK, GNS, ANO9, CCNI, RXRG, GRM2, ZNF90, IRF3, RAD1, CMC2, PLEKHA5, TXNDC16, GIMAP4, SLC13A4, EFHC1, GM2A, RNF145, BTN1A1, CGN, DRG1, CENPP, SCAMP5, DDX55, LPIN3, NUDCD2, ARHGAP17, SLC6A17, LIN7C, CTSF, NLRP3, CIROP, C3, ABCB6, METTL23, TTN, PLA2G12A, WIPF2, MX1, GIMAP8, UAP1L1, MRPL12, TIMM8B, PCSK1, LRRC58, TMCO6, NFKBID, SNX8, SLC7A9, GALNT5, TESC, GGTA1, PI4K2B, LACTB, PARL, ST3GAL2, KCNH4, ZP3, KCNS2, NLRP12, PWP1, SOWAHC, FPGS, TOX, CASKIN2, USP39, CDC42EP1, TOR1AIP2, DPP4, UBA1, TESK2, ZFC3H1, PLA2G6, FTH1, DPP6, MPEG1, TMEM184A, TDP2, TBC1D12, RBM10, TSPAN5, MAVS, ANGPTL5, IFI44L, COL4A2, TEKT4, PYDC1, LGALSL, TBX6, PPP1R35, CYB561D2, ATP7B, TEF, CNOT6L, DYRK1A, FAM111A, JAG1, ARHGAP18, FGR, EXOSC5, MOG, RASEF, FAM89B, SH3D19, NDUFS8, PDE3B, SRSF4, SLC1A7, CGNL1, RIPK3, C1QL2, ZNF319, AHCYL1, MEX3B, DNAJB11, RWDD2B, CD7, LPIN1, ZNF185, PARP14, MEGF10, OLA1, MFSD1, PRSS1, GUCY2C, TSPAN15, SMARCAL1, B4GALT3, ARFIP1, DAPK2, BSG, TSPAN3, TMEM87A, PARG, MAN1B1, NACC1, VTCN1, CANT1, PCF11, KIF15, TAF1A, TBC1D10A, HINT3, RUNDC3A, FASTKD2, ATP13A2, SLC45A4, TBL1XR1, DTWD1, NUP98, HBEGF, PPIE, MCM4, NUDT22, CEP78, EYA3, JAK2, CALHM5, LYG2, FOXN3, CD3E, MXRA5, USP14, NIBAN2, MFAP4, ENTPD5, VIM, UQCRH, COL20A1, PCDHGC5, COL6A3, CASP3, SULT1C4, VPS25, CCDC148, RBM15B, ADAM9, MRC2, CTNND1, AUTS2, UCP2, CASKIN1, NLRC3, DNHD1, DEK, GON4L, PIK3C2B, AKIP1, EIF4E, EPHX1, DOC2A, CPNE4, MXD1, IZUMO1, ATAD1, CCN1, CAPN3, ARHGEF1, ADA2, TOR1A, SNIP1, EGFLAM, RECK, DAO, BTNL2, DZANK1, TAF11, BSND, ILRUN, ABHD6, SRRM2, KIRREL1, COASY, SURF4, SKP2, RPRD1A, MDM2, SNX5, TRIM39, SLC46A2, PRELID3A, TSPAN13, UBE2M, ZFP2, CXCR1, TAP2, ATP13A3, NT5C1A, ZFP62, CYP3A4, MVP, SPATA6, NSDHL, KCNG3, COL6A6, RGS1, ABL2, RING1, AADAT, FCGBP, PRSS35, PMP22, FLVCR1, SMIM19, MYL6, APOLD1, TMEM69, EPCIP, PTPRN2, DGKQ, VDAC2, ABTB1, ALOX15B, LMAN1, C1orf35, DDRGK1, MMP23B, SLC35H1, MSH3, TPD52L1, SYNGR3, CFH, SLC9A6, NLGN3, DDIAS, INSIG2, SLC2A6, DSG2, RIOK3, SLC35A5, ADD3, RNASEK, SOX7, VASH1, GEN1, SAMD9, SLX4, TPI1, NCKAP1, IFITM3, CYP2A13, SARAF, C2, PTPN9, ALG8, POLD1, ATF6, ISOC2, DUSP14, CNN2, IMPACT, SLC35A2, RNF34, TPM4, CHCHD10, IGHMBP2, IKBKE, PARP15, PADI2, LGI3, PLIN2, RETREG3, DARS2, HACE1, DRC2, DSC2, VPS11, TMEM115, PTPRU, CLCN4, CHD1, SAMHD1, TRMT1, RSKR, CPT1A, MPDU1, EHD2, BLTP3A, ADCK2, EXOSC3, NPR1, USP47, MAP3K5, RAB18, B2M, ADCY9, TOMM70, FUCA2, SP140, TFG, RRP7A, BRD2, SCARB2, BTLA, SDAD1, NFATC4, ANKRD53, MS4A2, HEXIM1, MACROD2, NEU3, SLC11A2, NLRP5, CPNE3, SRSF10, CUX2, HSD17B4, WDR1, MIF, CNFN, MRE11, PDE4B, SAMD9L, YWHAE, USP9X, CCAR1, IFI44, BICDL2, ST14, GALNT8, TMEM184B, IL1RAPL1, TCHH, SNX1, KGD4, HEXD, BIN2, ARRDC3, GNAL, EIF3G, TMC6, PRMT2, RIDA, TUFT1, HUS1, EMP3, CYP2J2, FANCM, ZFP36L2, NDUFB9, TMED1, IFT88, MYH10, FAM149B1, ARID5B, CDC42BPA, MFSD6, DHX15, VASH2, CD84, DDX20, PDK1, ECSIT, SVEP1, ACP2, CTSS, STOML3, ACAA1, CHMP6, IKZF3, MICALL1, FBP1, BPHL, ALS2, PTBP2, RGMB, PLAGL2, EPHA4, LRP12, C10orf88, JAGN1, CCR1, IMPA1, ABHD17A, COXFA4L3, CD276, TP53I3, INPP5E, S1PR5, TSC22D1, ARPC5, MAPDA, ARHGAP27, ANP32B, ANAPC15, PTDSS2, CRYZL1, SPATA7, PRKD3, RAB39B, STING1, KDM4A, IL18R1, TYW5, ITGA6, PPEF2, TCIRG1, TTC16, PIP4K2C, DEPDC1, OSBPL2, GLYR1, DPP7, MAP3K9, NUP160, ALG5, NMT1, CCDC9, CD79B, CASP9, SLC38A9, ARL13B, USP17L1, RNF123, RNF19B, NUP107, TMEM170A, SMARCE1, NDUFB6, ESRRA, CLTA, KPTN, LNPK, PDGFRL, ZNF281, CRELD2, TAFA2, TSPAN8, BNIP3L, EHHADH, B4GAT1, FAR1, SLC7A6, TNS4, MET, MYNN, PMVK, MTM1, YWHAB, AMMECR1, DENND1A, PARVG, SENP7, FGFR3, OTUD7B, ADGRE2, CTSO, MRTFB, NAA40, NFE2L1, RPH3A, VANGL2, TMEM43, PLEKHG4B, PHF11, ARID3A, RBM48, MAPKAPK3, SPINT4, ANO1, GPX3, ARL9, DOCK11, MUC2, ZFP37, PLBD1, POMGNT1, IDH3A, CDC50A, LIPE, ARHGEF25, LIMD2, UBE2H, BCOR, KTN1, CA4, COG1, RNF5, POLK, ADI1, SPEN, ACADSB, TDP1, SPNS1, NBR1, TBCD, FBXO30, HDC, IL2RG, COPZ2, ST3GAL5, RGMA, SUSD6, FCHO1, SASS6, LACC1, TNFSF14, TKFC, CARD8, GRAMD1C, TP53I11, PPP4R2, ITPKC, APBA1, TP53INP1, BBS1, PLPP1, MSI1, DNAJB13, WSB1, AMBRA1, TNMD, CLDN19, PSMB5, APP, CENPO, TLR4, TRIM66, CDK5RAP1, PLD3, UBA3, CCDC80, ASRGL1, TMED7, SHANK1, CD40, CD200, SLC25A25, SLC39A1, PGBD4, AFMID, STX2, TNRC6B, PKP2, OVOL1, EIF2AK2, ST3GAL1, URGCP, PCYT1A, INO80B, MED12, PPP1R8, MIDN, OTOA, USF3, HNRNPC, GIMAP2, CIMAP3, SSUH2, NLRP1, ZAN, MTUS2, SSR1, EIF4A3, KLHL15, ZKSCAN1, CRYZ, INTS7, SNX14, ATXN1, CSPG4, TM9SF2, ZNF665, NEK7, SHROOM3, TMEM272, DZIP1, ATG10, RBM27, ARFGEF2, MYO7A, SOCS6, ASB6, SPACA4, CD163L1, UBA2, MND1, PIGR, TCERG1, SRGAP1, CYBA, SGO1, FIRRM, TAOK1, SMPDL3A, NUGGC, GOLGA1, EMC2, SYNM, PYCARD, MEST, ACADM, VWA7, ZEB2, DYNC1I2, JMY, EIF2S2, TUBA1A, HAUS7, ARFGAP3, AAK1, CDCA3, ICAM5, SLC31A1, CYP2W1, RASD2, TREH, ME2, PAF1, SRP68, MRPL55, TAPBPL, ASTE1, RABEPK, PPP1R9B, OXNAD1, SUCO, LCORL
Column: MEC-34-e17698-s002.xlsx-Table_S6-Unnamed_9

Paper: PMC12288802
